Paper: PMC10659507
Source: Rummagene, which extracts columns of genes from supplementary tables. Genes are given as human symbols even where the study used another organism, and not in the table's order.

Column: media-13.xlsx-Primers-Supplementary_Table_S12_Primers_used_in_this_study
Genes (6): ACTB BRCA1 CCNE1 GAPDH HPRT1 RB1
